Paper: PMC9500549
Source: Rummagene, which extracts columns of genes from supplementary tables. Genes are given as human symbols even where the study used another organism, and not in the table's order.

Column: fgene-13-965805.nxml--Immunomodulators
Caption: be divided into three groups: immunoinhibitors, immunostimulators, and MHC molecules. In Figure 11A and **Table 2**  Correlation of ATXN3 expression with immunomodulators based on TISIDB databaseHAVCR2KDRLGALS9ICOSLGIL6RMICBTNFRSF4TNFRSF9TNFSF9TAP1Act_CD4Act_DC
Genes (10): HAVCR2 ICOSLG IL6R KDR LGALS9 MICB TAP1 TNFRSF4 TNFRSF9 TNFSF9
